Paper: PMC13785028
Source: Rummagene, which extracts columns of genes from supplementary tables. Genes are given as human symbols even where the study used another organism, and not in the table's order.

Column: Table1.xlsx-S1_exploratory-gene
Genes (427): DUSP1, TRMT2A, C8orf58, PPP1R14C, VDR, HCAR3, ISG20, ICAM1, ABL2, FST, DIPK2A, CDCA7, SDR9C7, LIF, TNIP2, PPP4R4, RSAD1, ENO2, C3orf52, CHST2, GRHL3, MXI1, PDLIM2, COA7, NOP56, LIAS, SFXN4, TOR3A, TEAD3, ITGA2, PMAIP1, RNF44, TMEM201, BIK, CHIC2, ZFP36, ZSWIM6, PRMT6, IRF2BP2, LRRC45, IL33, JUN, PHLDB1, GADD45B, PRIM1, FBXL2, CA9, GOLGA7B, FERMT2, INHBA, POLM, CYB5R1, DEPP1, FHIP1A, A2ML1, ALDH3A2, TICAM1, MMP3, TLCD1, CSF2, SOX4, ID3, SERPINB2, CCNO, MYCBPAP, TRAM2, NFIL3, PPP1R10, AVPI1, FOXA2, RND3, HGH1, URB2, JUND, MCM2, ARLN, MAST4, MXD1, KLF6, TM4SF1, SACK1B, RPUSD1, ERRFI1, LPIN3, EDN1, B3GNT5, MCL1, INTS5, ZNF750, HECA, NET1, NDRG1, E2F1, LOXL2, EXOSC2, RRS1, GUK1, NPEPPS, ATP12A, CYTH1, KATNBL1, RAP2B, WDR91, MT-ND1, USP53, JADE2, PNRC1, DSC3, MT1X, CFAP20DC, MAT2A, MRM2, MEPCE, CYSRT1, LDHA, CDT1, NFKBIZ, FOSB, MTURN, P4HA1, TNFAIP3, ZC3H4, GADD45A, SMIM3, GEM, TP53BP2, CSNK1E, ZBTB43, SEMA7A, TYSND1, ZC3H12C, TMEM158, PFKFB4, CTDSP1, MROH6, FEM1C, S100A4, FAM219A, CNN3, GANC, MOB3A, NRIP1, SLC5A3, DHDH, TEDC2, IL33R, CCDC51, CLK1, HES1, YOD1, ANGPTL4, RNF144B, DIS3L, TCAF2, SLC25A15, IL18, BACH1, CNOT8, MRM1, CLDN1, PARD6B, PDK1, SOCS3, ZNRF2, UAP1L1, CCL20, RNF122, NCOA7, WSB1, MKNK2, IZUMO4, IRS2, TIGD2, SAMD4A, NOCT, RELT, ARL5B, MPV17L2, GRB7, UBALD2, TXNIP, PRDM1, GPRC5A, PPP1R15A, BNIP3, RLF, STARD5, SH3TC1, POFUT4, RCAN1, MARS2, SLC6A8, FAT2, BTG1, VEGFA, TACSTD2, CPT2, ARG2, ICAM5, ELL2, TNFAIP8, SLC2A1, KLF5, KDM7A, ALKBH2, EFNA1, EME1, ZNF385A, PPFIA4, IL13RA2, DUSP5, ATRIP, CYP1A1, IRF6, ZC3HAV1, VGLL3, S100A3, XPC, ATF4, DAPP1, DLL1, TROAP, HILPDA, FAM110C, BHLHE40, SGMS2, AMPD3, PHLDB2, KDM3A, PIGA, ARL4C, AUTS2, VSIG10L, DEFB4A, CA2, DUSP10, FGF5, CDC42EP1, NCCRP1, ETS1, PRSS8, FADD, MTRES1, ITPKC, KRTAP2-3, OCLN, ZNF292, MAFK, IL1B, SEMA3A, IPMK, PIM1, ARRDC3, OVOL1, ABTB1, ARID3A, ADRB2, LTBP2, PTP4A1, PEX12, SAP30, SIAH2, ITGA5, INSIG2, TJP2, SOX7, TSC22D2, OSMR, CSGALNACT2, TTC22, KLF4, CYP1B1, HS3ST1, LTB, ZNF395, FAM162A, UBTD2, MT-ND3, RHPN2, ZNF691, MIMS1, ZC3HAV1L, ETS2, MPZL2, DDIT4, CST6, DOLK, PLAUR, MMP10, LENG9, F3, PPL, CHAMP1, AKAP12, MINDY2, KLF7, RIOX1, UPP1, GPAT3, SLC5A6, RIN1, RNMT, FAM111B, RNF24, EPN3, MYADM, RTN2, PGBD2, PIK3IP1, STC2, ANKZF1, KAT14, ZSWIM4, UGCG, PPP1R3B, OSGIN1, NAB2, FOSL2, FASN, MCM6, TENT5A, TOE1, TMEM177, PLOD2, IGFBP3, TMCC3, RASA2, NEU3, HERC3, FEM1B, TPBG, MECOM, FAM50B, ZXDB, PTGS2, FOS, ADAMTS1, GRPEL2, SNX33, LPCAT4, BARX2, SAV1, EHF, CLDN4, CDK18, SNX9, GRAMD2B, VMP1, THAP7, PFKFB3, DEDD2, PPP2R5B, SOWAHC, GLRX, EHMT2, BMP2, CCND1, WDR45B, ADM, IGSF9, ENOSF1, ATF3, PTHLH, EGLN1, ABHD10, TMEM97, KLHL24, KLF11, PELI1, ZBTB34, CLK3, EGLN3, MAFF, MAP3K8, KCTD11, CD55, CYP2R1, CXCL8, FOXN2, SLC38A2, SACK1D, CSRNP1, DENND2C, PTAFR, ORC1, PAM16, PPARD, TFRC, SEMA4B, PGK1, BNIP3L, DCUN1D3, IER3, UBALD1, CITED2, SKP2, RIC1, IL1A, KRT78, PGF, PTPN13, NLRP3, ARID3B, MAGEH1, IL1RAP, MNT, B3GNT3, KLK6, IL36G, C1orf74, ANKEF1, AK4, CCNG2, CHD2, WNT7A, P2RY2, LHX1, ERO1A, HK2, TMEM138, ANKRD37, SLC2A3, ZNF485, FHOD1, SLAMF9, HCAR2, TONSL

Column: Table1.xlsx-S3_overlap35-gene
Genes (35): MCM2, IL33, SEMA7A, ITGA5, IGFBP3, EME1, CXCL8, MMP3, PPP4R4, FGF5, FOXA2, LHX1, KRT78, MMP10, PPP1R14C, FST, STC2, GOLGA7B, INHBA, PGF, OCLN, CA9, BACH1, PPARD, ABL2, WDR91, SH3TC1, CSF2, BARX2, PTHLH, WNT7A, IL33R, PLAUR, DUSP10, BIK

Column: Table1.xlsx-S3_retained26-gene; Table1.xlsx-S5_method_membership-gene
Genes (26): PLAUR, FGF5, SEMA7A, DUSP10, GOLGA7B, INHBA, PPP1R14C, IGFBP3, MMP3, BIK, CSF2, CA9, SH3TC1, STC2, CXCL8, PGF, IL33R, KRT78, PTHLH, ABL2, BACH1, MMP10, PPP4R4, FST, PPARD, ITGA5
